Paper: PMC11357116 (part 1 of 2)
Source: Rummagene, which extracts columns of genes from supplementary tables. Genes are given as human symbols even where the study used another organism, and not in the table's order.

Column: ppat.1012466.s016.xlsx-DEGs-G2-BTV-8
Genes (48): ATL3, CASP4, CMPK2, DHX58, DMXL2, DTX3L, E2F6, EIF2AK2, EPSTI1, FYB1, HACD2, HERC6, IFI44, IFI44L, IFI6, IFIH1, IFIT2, IFIT3, IL7R, IRF7, ISG20, MX1, MX2, NABP1, NMI, OAS1, OAS2, PARP14, PARP9, PLAC8, PLSCR1, PNPT1, PSMF1, PYHIN1, RNF213, RTP4, SAMD9, SCLT1, SEC61G, SP100, SP110, STAT4, TIPRL, TRANK1, XAF1, XRN2, ZCCHC2, ZNFX1

Column: ppat.1012466.s016.xlsx-DEGs-G2-BTV-1-2013
Genes (452): ABCF3, ACTG1, ADAR, ADGRG5, ADH5, AHSA1, ALG10, ALPK1, AMDHD2, ANXA3, AP1S3, APOL4, AQP11, ARG2, ARHGAP15, ARHGDIB, ARL14EP, ASF1A, ATAD1, ATF4, ATG12, ATP5F1B, ATP5MC3, ATP5PF, ATP6V0A2, B2M, BAG2, BAZ1A, BCL2A1, BCL2L15, BEX2, BIRC3, BLVRB, BOLA1, BRD7, BRIX1, BYSL, BZW1, C11orf58, C1GALT1C1, C1orf50, CAB39L, CALCOCO2, CALHM6, CAND1, CANX, CAPN7, CARD18, CARS1, CASP4, CASP7, CASP8, CCT3, CCT8, CD164, CD180, CD19, CD1D, CD274, CD47, CD53, CD69, CDKN2AIP, CDT1, CELF1, CETN3, CHI3L1, CHORDC1, CIAO2B, CISD2, CLEC1A, CLEC4A, CLEC4E, CLN5, CMPK2, CMYA5, CNIH4, CNPY2, CSK, CSNK1D, CTLA4, CTSC, CTSH, CYB5B, DAP3, DAZAP1, DCAF13, DDOST, DDX24, DDX39B, DDX59, DHX58, DHX9, DLGAP4, DNAAF4, DNAJA1, DNAJB4, DNAJC2, DNPEP, DRAM1, DRG1, DTWD1, EIF2A, EIF2AK2, EIF2B3, EIF5AL1, EMC6, EMP1, EPS15, EPSTI1, ERAP2, ERGIC2, ERLEC1, ERP44, ESD, ETNK1, EXOSC8, F2R, FAHD2A, FAM114A2, FAS, FASTKD2, FBXO22, FBXO28, FCF1, FCGR3A, FCHSD1, FCN1, FH, FUNDC1, GALK1, GBP1, GBP2, GBP5, GBP6, GCH1, GCLC, GFUS, GIMAP4, GNB2, GNL3, GOLPH3, GOSR1, GPBP1, GRAMD1C, GRINA, GRPEL1, GSTO1, GTF2H2, GZMA, GZMB, H2BC21, HACD2, HACD3, HAX1, HELLS, HERC5, HERC6, HNRNPA3, HNRNPH3, HNRNPL, HNRNPM, HSDL2, HSP90AB1, HSP90B1, HSPA9, HSPB1, HSPD1, HSPH1, HYOU1, HYPK, IDH3A, IDO1, IFI44, IFI44L, IFI6, IFIH1, IFIT1, IFIT2, IFITM1, IFRD1, IGSF6, IL15RA, IL2RG, IRF3, IRF7, IRF9, ISG15, ISG20, ISG20L2, KAT2A, KCTD1, KLHL8, KPNA2, KRR1, KRTCAP2, LAMP2, LAP3, LARP7, LGALS1, LMNB1, LRRK2, LRRN3, LSM4, LTV1, LY96, MANF, MAPKAPK5, MAT2A, MCL1, MCM2, MCTS1, MCUR1, MED21, MGARP, MITD1, MMADHC, MNS1, MPHOSPH10, MPI, MRC1, MRPL21, MRPL22, MRPL24, MRPL32, MRPL35, MRPS14, MRPS18C, MRPS22, MRPS23, MRPS24, MRPS30, MRPS31, MTCH2, MTIF3, MTREX, MTX2, MVB12A, MX1, MX2, NAA50, NADK, NAF1, NCAPG, NDUFA5, NDUFB1, NDUFB2, NDUFB6, NDUFV2, NEXN, NFKB2, NFKBIA, NKAP, NLRP3, NME1-NME2, NMI, NOAZFP, NOC2L, NOL8, NOP58, NUB1, NUDT21, NUP133, NUP85, OAS1, OAS2, OSGEPL1, PAAF1, PAK1IP1, PARP14, PARP8, PBK, PCNA, PCNX4, PDE12, PEX3, PGAM5, PGK1, PHF14, PHF6, PIK3AP1, PLAC8, PLSCR1, PMPCA, POLR1C, POLR1D, POLR1H, PPAN, PPIE, PRPF19, PSMA3, PSMA4, PSMA5, PSMA6, PSMA7, PSMB10, PSMB2, PSMB3, PSMB8, PSMB9, PSMD11, PSMD14, PSME1, PSME2, PSMF1, PSTPIP2, PWP1, PYHIN1, RAB12, RAD23B, RANBP1, RARS1, RASGRF1, RBBP4, RBBP7, RBM10, RBM17, RBM18, RBM43, RBM45, RBM8A, RETN, REX1BD, REXO2, RHBDD1, RIGI, RLIG1, RMC1, RNASEH2B, RNASEL, RNF213, RPAP3, RPF1, RPIA, RPP38, RRM2, RSL1D1, RTP4, RTRAF, RUSC1, S100A12, S100A8, S100A9, SAMD9, SANBR, SAP30, SARS1, SAXO6, SDF2, SDHB, SEC11C, SELENOS, SERF2, SERPINI1, SF3B4, SGK1, SHFL, SHMT2, SLC11A1, SLC17A9, SLC35B1, SLC38A4, SLFN14, SNRPB2, SNRPD3, SNRPG, SNX6, SP100, SP110, SPC24, SRA1, SRI, SRP19, SRP54, SRP72, SRSF7, SSBP1, SSR3, ST13, STAT3, STAT4, STEAP4, STOML2, TAF1A, TAP1, TAPBP, TAPT1, TARDBP, TARS1, TASL, TCN1, TCP1, TDP2, TDRD7, THG1L, TIAL1, TIPRL, TMA16, TMBIM6, TMCO1, TMEM126A, TMEM258, TMEM50A, TMEM59, TMEM69, TOP1, TOPORS, TRA2B, TRAFD1, TRIM26, TRIM38, TRIP13, TRMT1L, TRMT6, TRNT1, TTK, TUBA1B, U2SURP, UBA1, UBA5, UBA7, UBALD2, UBE2B, UBE2J1, UFM1, UGCG, UHRF1, UNC50, UPF2, UQCRB, USP5, UTP3, VBP1, VCPIP1, VPS29, WDR12, WDR18, WWTR1, XAF1, XPOT, XRCC2, XRN2, XTBD1, YAE1, ZDHHC13, ZFP36, ZNF277, ZNF639, ZNF706, ZNFX1, ZNHIT3, ZSCAN21

Column: ppat.1012466.s016.xlsx-DEGs-G2-BTV-1-2006
Genes (424): ABCB10, ABCB7, ABCC4, ABHD18, ADAR, AGFG1, AHI1, AIP, AKAP7, ALPK1, ANKRD28, ANP32D, AOAH, AP4B1, APOBEC3G, APOL4, APOO, AQP11, AREG, ARID5B, ASCC3, ASF1A, ATF2, ATF7IP, ATMIN, ATP2C1, ATP5ME, ATP5MG, ATR, ATRNL1, ATXN3L, B2M, BANF1, BANK1, BCL2L15, BIN3, BIRC3, BLZF1, BRAF, BTBD9, BTG3, C1GALT1C1, C1QA, C2CD5, C2orf42, C3orf38, C5orf24, CACYBP, CADM3, CARD18, CASP4, CASP7, CBLB, CBLN3, CCDC14, CCNT1, CCNT2, CD274, CDC27, CDKN2AIP, CEP43, CFLAR, CGAS, CHI3L1, CHORDC1, CIAO2B, CISD1, CLCN4, CLEC4D, CLP1, CMPK2, CMTR1, CMTR2, CMYA5, CNBP, COMMD7, COPS4, CORO1B, COX7A1, COXFA4, CPB2, CPEB4, CRELD2, CREM, CS, CST3, CTSA, CXorf58, CYB5B, CYBRD1, CYP2J2, CYP51A1, DAAM1, DDIT3, DDX18, DDX6, DENND4C, DENND5B, DEPDC1B, DGAT1, DGKH, DHX58, DIAPH3, DMXL2, DNAJC13, DOCK7, DRAM1, DRG1, DTX3L, DYNLT1, DYNLT3, EEF1E1, EIF2AK2, EIF4E2, ELL3, EMG1, EMP1, ENTPD1, EPSTI1, ERAP2, ERVW-1, EXOSC4, F5, FAM199X, FAM8A1, FAS, FCGR3A, FCHSD2, FDXACB1, FHL1, FKBP14, FOSL2, FOXS1, FUNDC1, GARRE1, GBP1, GBP2, GBP5, GBP6, GCLM, GEMIN4, GGPS1, GM2A, GOSR1, GTF2A2, GTF2H3, GZMA, GZMB, H1-3, H2AC12, H2AC13, HACD2, HACD3, HBM, HEPACAM2, HERC5, HERC6, HLA-DQA1, HOMEZ, HSPB1, HSPE1, HSPH1, HYPK, IDO1, IFI44, IFI44L, IFI6, IFIH1, IFIT1, IFIT2, IFIT3, IFIT5, IFITM1, IL15RA, IL18RAP, INHBA, IRAG1, IRF7, IRF9, ISG15, ISG20, ITGA1, JMJD4, JMJD6, KCNK1, KDM5C, KDM6A, KIAA0825, KLHL3, KPNA6, KYNU, LAG3, LAP3, LRIG2, LRRC69, LRRK2, LRRN3, LSAMP, LSM4, LY6G6D, M6PR, MAIP1, MAP3K7, MAT2B, MBNL3, MCM4, MCTP2, MED13, MED6, MEIS1, METTL15, METTL17, MGARP, MIEN1, MON2, MRGBP, MRI1, MRPL2, MSRB2, MT-ND2, MT1A, MX1, MX2, MYC, MYCBP2, MZT2A, NAA25, NAIP, NAMPT, NCAPH2, NDUFAF3, NDUFB2, NDUFV2, NECTIN2, NETO2, NFAT5, NGRN, NIFK, NMI, NPAT, NSDHL, NSL1, NUB1, NUP160, NUP35, OAS1, OAS2, OCIAD1, OST4, P2RX4, PARM1, PARP14, PARP9, PCGF1, PDCD1LG2, PDE12, PDE3B, PDXK, PET100, PHF19, PHPT1, PIAS1, PIN1, PLAC8, PLIN2, PLSCR1, PMEPA1, PNPT1, POLDIP2, POLE3, POLR1G, POLR2E, PPP1R15B, PPP2CB, PPP3CA, PPP4C, PREP, PRKAG1, PRPF4, PRPSAP1, PSEN1, PSMA6, PSMB10, PSMB5, PSMB8, PSMB9, PSME1, PSME2, PSMF1, PTX3, PWWP2B, PYHIN1, QRSL1, RAB10, RAB33A, RAB8A, RALGPS2, RASGRF1, RBM43, RC3H1, REL, REPS2, RETN, RIC1, RICTOR, RIGI, RNASEL, RNF13, RNF213, RNPC3, RPAP2, RPF2, RPL26L1, RPP30, RPS15A, RPS27, RSAD2, RSL24D1, RTN4, RTP4, S100A12, S100A8, S100A9, SAMD9, SARS1, SEC61G, SELENOI, SENP1, SEPHS2, SERF2, SERPINB3, SERTAD1, SETX, SGK1, SHISA5, SKA3, SLA, SLC18A1, SLC25A17, SLC25A26, SLC26A8, SLC39A12, SLC39A3, SLFN12, SMYD3, SNRPC, SNRPD2, SON, SP100, SP110, SP140, SPCS2, SPIRE1, SPTAN1, STAT4, STEAP4, STEEP1, STIL, STX11, STX8, TAF4B, TAPBP, TBCK, TBL3, TCN1, TDRD7, TFB2M, TFDP2, TGFB2, TIFA, TIMM17B, TIMP1, TLR2, TLR3, TMBIM6, TMED1, TMEM126A, TMEM144, TMOD3, TNFSF10, TOP1, TRANK1, TRAPPC1, TRAPPC6B, TREX1, TRIM23, TRIM25, TRIM26, TRIM38, TRIM5, TRIM59, TRIP13, TRPC1, TSPAN17, TSPAN6, TTC4, UBA52, UBA7, UBC, UBD, UBR1, USP14, USP25, USP3, VAPA, VCPIP1, VMP1, WASHC4, WDCP, WDR36, WHAMM, WLS, WWTR1, XAF1, XRN2, YWHAQ, ZBTB20, ZC3H12C, ZC3HAV1, ZCCHC2, ZDHHC17, ZNF689, ZNFX1, ZNG1E

Column: ppat.1012466.s016.xlsx-DEGs-G1-BTV-1-2006
Genes (722): AAMP, ABCE1, ABRAXAS2, ACIN1, ACTR3, ADAM9, ADAR, ADGRE5, ADRM1, AFF4, AFTPH, AGFG1, AGPAT3, AGTPBP1, AHSA1, AIDA, AKAP7, AKIRIN2, ALCAM, ALPK1, AMDHD2, ANK3, ANKS1A, ANLN, ANO6, ANP32A, ANXA3, APOBEC3G, APRT, ARCN1, AREG, ARHGAP18, ARHGAP26, ARHGEF12, ARID5B, ARL5B, ARPC4, ARPC5L, ASH1L, ASRGL1, ATAD1, ATE1, ATF3, ATF4, ATF6, ATG3, ATP13A3, ATP6V0A1, ATP6V1H, ATP8B4, ATXN3L, AUH, AZI2, B3GNT2, B3GNT5, BAZ1A, BCL2L12, BCL2L15, BIRC3, BIRC5, BLVRB, BRWD3, BTBD7, BTG3, C1QA, C1QC, C3orf38, CACNB2, CACYBP, CALCOCO2, CALM2, CALR, CALU, CAP1, CAPG, CAPRIN1, CAPZA2, CAPZB, CARD18, CASP4, CASP7, CBLN3, CCDC117, CCDC174, CCL4L2, CCNK, CCNL1, CCPG1, CCT3, CCT4, CCT6A, CCT8, CD274, CD36, CD47, CD69, CDADC1, CDC27, CDC40, CDC5L, CDC6, CDCA2, CDK12, CDK17, CDKL2, CDKN1A, CDKN2AIP, CELF1, CELF2, CENPW, CEP55, CFAP298-TCP10L, CFLAR, CFP, CGAS, CHI3L1, CHMP4B, CHMP5, CHORDC1, CKAP2, CLEC1B, CLEC2B, CLEC4A, CLEC4D, CLEC4E, CLEC5A, CLEC6A, CLTA, CLU, CMPK2, CMYA5, CNTLN, COA8, COPB1, COPS2, CORO1C, COX7A1, COX7A2, CPEB4, CPT1A, CREB3, CREBRF, CSF2RA, CTLA4, CTSC, CTSS, CXCL16, CYBB, CYLD, DARS1, DCP2, DDIT3, DDX3X, DDX5, DDX52, DDX54, DHX58, DMXL2, DNAJA1, DNAJA4, DNAJB1, DNAJB4, DNAJC13, DNAJC7, DOCK4, DONSON, DRAM1, DTX3L, DYNC1H1, DYRK3, DYSF, ECPAS, EDRF1, EIF2AK2, EIF4E2, EIF4G1, EIF4G2, EIF4G3, EIF4H, ELK4, ELL3, EMC3, EMILIN2, EMP1, ENAH, ENDOD1, ENTPD1, EP300, EPG5, EPRS1, EPSTI1, ERAP1, ERAP2, ERCC8, ERP29, ERVW-1, ETS2, EVI5, EZR, F5, FAH, FAM217B, FAM32A, FAS, FBXO7, FCGR3A, FCHO2, FCHSD2, FGD4, FKBP5, FMR1, FNBP4, FNDC3A, FNIP1, FOS, FOXN2, FTSJ3, FUBP1, FUCA2, FXR1, FZD4, GADD45B, GADD45GIP1, GAK, GALK1, GARS1, GATAD1, GBP1, GBP2, GBP5, GBP6, GCLM, GK5, GLOD4, GM2A, GNB4, GOLGA7, GOSR1, GPBP1L1, GPR88, GRB2, GRIPAP1, GSAP, GSPT1, GTF2E1, GTF2H1, GZMA, GZMB, H1-3, H2BC5, HACD2, HACD3, HAVCR2, HBS1L, HDLBP, HEPACAM2, HERC5, HERC6, HIPK2, HNRNPA2B1, HNRNPC, HNRNPF, HNRNPH1, HNRNPR, HNRNPU, HSBP1, HSDL2, HSP90AB1, HSP90B1, HSPA4, HSPA5, HSPA9, HSPB1, HSPD1, HSPH1, HUWE1, HYPK, IDO1, IFI30, IFI35, IFI44, IFI44L, IFI6, IFIH1, IFIT1, IFIT2, IFIT3, IFIT5, IFITM1, IL15RA, IL18R1, IL1R2, IL1RAP, IL4R, IRAK4, IRF1, IRF2, IRF3, IRF7, ISG15, ISG20, ITPRID2, ITSN1, JAK2, JUN, KCNK1, KDM1B, KDM2A, KIAA0232, KIAA0513, KIF15, KIF4A, KLF10, KMT2D, KNOP1, KPNA2, KPNA4, KTN1, KYNU, LAG3, LAMTOR2, LAP3, LAYN, LCOR, LCP1, LCP2, LGALS1, LMNA, LMNB1, LONRF3, LPCAT2, LRRK2, LTF, LTN1, LY96, LZIC, MAFG, MAK16, MAP3K2, MAPK14, MAPKAPK2, MARCHF7, MAT2B, MBTD1, MCM10, MCM4, MCTP2, MDM4, MED13, MED6, MEF2A, METTL1, MFAP1, MFN1, MGAM, MICA, MIER3, MITF, MORC3, MOV10, MRE11, MRPL19, MSL1, MTSS1, MVP, MX1, MX2, MXD1, MYCBP2, MYD88, MYNN, MYOF, N4BP1, NACC2, NAIP, NAMPT, NCAPG, NCF1, NCOA4, NDEL1, NDUFS8, NDUFV2, NEDD4L, NEK9, NEXN, NF1, NFAT5, NFE2L2, NFKB1, NFKBIA, NFKBIZ, NIN, NLRP3, NMI, NMNAT1, NMT1, NOD1, NOL9, NOLC1, NOP14, NPM1, NSA2, NUB1, NUBP1, NUCLEOLIN, NUDT8, NUFIP2, NUMB, NUP153, NUPR1, OAS1, OAS2, OGFRL1, OLA1, OLR1, OPA1, OTUD4, P2RX4, P2RY13, PAFAH1B1, PAPOLA, PARK7, PARM1, PARP14, PARP9, PDCD1LG2, PDE12, PDE3B, PDE4B, PDE5A, PDIA3, PDK4, PECAM1, PGLYRP1, PHACTR1, PHAX, PHF11, PHF21A, PIAS1, PIERCE2, PIK3AP1, PIK3CG, PITPNB, PKM, PLA2G4A, PLAC8, PLEK, PLIN2, PLOD3, PLSCR1, PNPT1, POLR1G, PPID, PPM1H, PPP1R15A, PPP1R15B, PPP1R2B, PPP2R2A, PPP4R2, PRDM1, PRDX5, PRPF3, PRR13, PSG6, PSMA6, PSMA7, PSMB10, PSMB2, PSMB8, PSMB9, PSMD10, PSMD12, PSMD2, PSME1, PSME2, PSMF1, PSTPIP2, PTGES3, PTGS2, PTK2B, PTPN1, PTPN2, PTX3, PWWP2B, PXK, PYHIN1, QKI, QSER1, RAB10, RAB18, RAB1A, RAB21, RAB3IP, RAB8A, RAB8B, RABGEF1, RANBP1, RAP1B, RAP2C, RASA2, RASGEF1B, RASSF4, RB1, RBBP8, RBKS, RBM5, REL, RETN, REXO2, RHOA, RIC1, RICTOR, RIGI, RIOK3, RNASEL, RNF19B, RNF213, RNF24, RNF8, RNPC3, RRBP1, RRN3, RSAD2, RSL24D1, RSPRY1, RTP4, RYBP, S100A12, S100A8, S100A9, SAFB, SAMD9, SAMHD1, SAMSN1, SAP30, SARS1, SAT1, SBDS, SCPEP1, SCYL2, SDE2, SEC31A, SELENOS, SERF2, SERPINB3, SETX, SFPQ, SGK1, SH3GLB1, SHFL, SHISA5, SIRPA, SKAP2, SKIC3, SKIL, SKP1, SLAIN2, SLC11A1, SLC15A3, SLC16A1, SLC25A20, SLC26A8, SLC28A3, SLC30A5, SLC35F5, SLC46A3, SLC4A1AP, SLC8A1, SLFN11, SLFN12, SLMAP, SMARCA5, SMCR8, SMG1, SNAP23, SNRNP27, SNX16, SNX3, SNX6, SOS1, SP100, SP110, SP140, SPAG9, SPART, SPATS2L, SPTLC1, SRCAP, SRP19, SRRM2, SSB, STAM2, STAT3, STAT4, STAU1, STEAP4, STIP1, STK3, STRADB, STX11, STX17, STXBP2, SUCO, SUDS3, SVIL, SYNPO2, TANK, TAOK1, TAPBPL, TARS1, TBC1D15, TBC1D2B, TCF7L2, TCN1, TDRD7, TENT4A, TENT5A, TET2, TEX2, TFDP2, TFEC, THNSL1, TIFA, TIPARP, TIPRL, TLK2, TLR2, TLR4, TMBIM1, TMED5, TMEM131, TMEM65, TMEM97, TMF1, TMTC4, TNFAIP3, TNFSF10, TNFSF13B, TNIP1, TNPO1, TOP1, TOPORS, TOR1AIP1, TOR1AIP2, TPM3, TPM4, TPX2, TRANK1, TREX1, TRIM25, TRIM34, TRIM37, TRIM38, TRIM5, TRIP11, TRIP13, TSLIG3A, TTK, TTN, TUT7, TXNIP, TXNL1, TYW3, U2AF1, UBA7, UBALD2, UBB, UBC, UBE2D1, UBE2H, UBE4A, UBR1, UBR3, UCHL3, UCHL5, UHRF1, UROD, USO1, USP25, USP34, USP47, USP48, UTP20, VASP, VAV3, VCPIP1, VDAC1, VEGFA, VMP1, VPS13B, VPS4B, WAC, WAPL, WARS1, WASF2, WASHC4, WDFY3, WDR26, WDR33, WDR48, WDR75, WHAMM, WIPF1, WLS, WTAP, XAF1, XIAP, XPO1, XRN2, YBX1, YWHAG, ZC3H12C, ZC3H7A, ZCCHC2, ZFC3H1, ZFYVE16, ZNF638, ZNFX1, ZNG1E, ZNHIT1, ZRSR2, ZWILCH

Column: ppat.1012466.s016.xlsx-Selected_DisGeNET_pathway_DEGs-Immunosuppression_C4048329
Genes (62): ADRM1, AHSA1, APRT, AREG, ATF3, ATF4, CD274, CD47, CD69, CFLAR, CFP, CKAP2, CLEC5A, CTLA4, CYBB, DDIT3, EMP1, ENTPD1, ERAP1, ERVW-1, FAS, FKBP5, GZMB, HAVCR2, HSP90B1, HSPA4, HSPD1, IDO1, IFIH1, IFIT2, IL15RA, IL18R1, IL4R, ISG20, JAK2, LAG3, LGALS1, MAPK14, MFAP1, MICA, MITF, MVP, MYD88, NFE2L2, NLRP3, PAFAH1B1, PARK7, PDCD1LG2, PDE5A, PIK3CG, PTGS2, S100A9, SLC16A1, STAT3, TET2, TLR2, TLR4, TNFSF10, TNFSF13B, VEGFA, WARS1, XIAP

Column: ppat.1012466.s016.xlsx-Selected_DisGeNET_pathway_DEGs-Inflammation_C0021368
Genes (52): ADAR, BIRC5, CD47, CDKN1A, CHI3L1, CLU, CXCL16, FAS, FCGR3A, GZMA, HSPA4, HSPD1, IDO1, IL1RAP, IL4R, IRF1, IRF7, JAK2, KYNU, LTF, MAPK14, MYD88, NAMPT, NFE2L2, NFKB1, NLRP3, NOD1, PDE5A, PECAM1, PIK3CG, PLA2G4A, PRDX5, PTGS2, PTPN1, PTX3, RETN, S100A12, S100A8, S100A9, SELENOS, SERPINB3, SLC28A3, STAT3, TLR2, TLR4, TNFAIP3, TNFSF10, TNFSF13B, TREX1, TXNIP, VEGFA, YWHAG

Column: ppat.1012466.s016.xlsx-Selected_DisGeNET_pathway_DEGs-Vascular_diseases_C0042373
Genes (59): ADAR, BIRC3, BTG3, CALR, CCL4L2, CD274, CD36, CD47, CFP, CLU, CTLA4, CTSS, CXCL16, CYBB, ENTPD1, F5, FCGR3A, FMR1, FOS, GBP1, GZMB, HSPA4, HSPB1, IFIH1, IRF3, JUN, LMNA, NAMPT, NEXN, NF1, NFE2L2, NLRP3, NOD1, OLR1, P2RX4, PAFAH1B1, PDE5A, PHACTR1, PIK3CG, PTGS2, PTK2B, PTPN1, PTX3, RHOA, RNF213, S100A8, S100A9, SAMHD1, SGK1, STAT3, SYNPO2, TET2, TLR2, TLR4, TNFSF13B, TREX1, TXNIP, VDAC1, VEGFA

Column: ppat.1012466.s017.xlsx-Annotation-Unnamed_1
Genes (1252): AAMP, ABCB10, ABCB7, ABCC4, ABCE1, ABCF3, ABHD18, ABRAXAS2, ACIN1, ACTG1, ACTR3, ADAM9, ADAR, ADGRE5, ADGRG5, ADH5, ADRM1, AFF4, AFTPH, AGFG1, AGPAT3, AGTPBP1, AHI1, AHSA1, AIDA, AIP, AKAP7, AKIRIN2, ALCAM, ALG10, ALPK1, AMDHD2, ANK3, ANKRD28, ANKS1A, ANLN, ANO6, ANP32A, ANP32D, ANXA3, AOAH, AP1S3, AP4B1, APOBEC3G, APOL4, APOO, APRT, AQP11, ARCN1, AREG, ARG2, ARHGAP15, ARHGAP18, ARHGAP26, ARHGDIB, ARHGEF12, ARID5B, ARL14EP, ARL5B, ARPC4, ARPC5L, ASCC3, ASF1A, ASH1L, ASRGL1, ATAD1, ATE1, ATF2, ATF3, ATF4, ATF6, ATF7IP, ATG12, ATG3, ATL3, ATMIN, ATP13A3, ATP2C1, ATP5F1B, ATP5MC3, ATP5ME, ATP5MG, ATP5PF, ATP6V0A1, ATP6V0A2, ATP6V1H, ATP8B4, ATR, ATRNL1, ATXN3L, AUH, AZI2, B2M, B3GNT2, B3GNT5, BAG2, BANF1, BANK1, BAZ1A, BCL2A1, BCL2L12, BCL2L15, BEX2, BIN3, BIRC3, BIRC5, BLVRB, BLZF1, BOLA1, BRAF, BRD7, BRIX1, BRWD3, BTBD7, BTBD9, BTG3, BYSL, BZW1, C11orf58, C1GALT1C1, C1QA, C1QC, C1orf50, C2CD5, C2orf42, C3orf38, C5orf24, CAB39L, CACNB2, CACYBP, CADM3, CALCOCO2, CALHM6, CALM2, CALR, CALU, CAND1, CANX, CAP1, CAPG, CAPN7, CAPRIN1, CAPZA2, CAPZB, CARD18, CARS1, CASP4, CASP7, CASP8, CBLB, CBLN3, CCDC117, CCDC14, CCDC174, CCL4L2, CCNK, CCNL1, CCNT1, CCNT2, CCPG1, CCT3, CCT4, CCT6A, CCT8, CD164, CD180, CD19, CD1D, CD274, CD36, CD47, CD53, CD69, CDADC1, CDC27, CDC40, CDC5L, CDC6, CDCA2, CDK12, CDK17, CDKL2, CDKN1A, CDKN2AIP, CDT1, CELF1, CELF2, CENPW, CEP43, CEP55, CETN3, CFAP298-TCP10L, CFLAR, CFP, CGAS, CHI3L1, CHMP4B, CHMP5, CHORDC1, CIAO2B, CISD1, CISD2, CKAP2, CLCN4, CLEC1A, CLEC1B, CLEC2B, CLEC4A, CLEC4D, CLEC4E, CLEC5A, CLEC6A, CLN5, CLP1, CLTA, CLU, CMPK2, CMTR1, CMTR2, CMYA5, CNBP, CNIH4, CNPY2, CNTLN, COA8, COMMD7, COPB1, COPS2, COPS4, CORO1B, CORO1C, COX7A1, COX7A2, COXFA4, CPB2, CPEB4, CPT1A, CREB3, CREBRF, CRELD2, CREM, CS, CSF2RA, CSK, CSNK1D, CST3, CTLA4, CTSA, CTSC, CTSH, CTSS, CXCL16, CXorf58, CYB5B, CYBB, CYBRD1, CYLD, CYP2J2, CYP51A1, DAAM1, DAP3, DARS1, DAZAP1, DCAF13, DCP2, DDIT3, DDOST, DDX18, DDX24, DDX39B, DDX3X, DDX5, DDX52, DDX54, DDX59, DDX6, DENND4C, DENND5B, DEPDC1B, DGAT1, DGKH, DHX58, DHX9, DIAPH3, DLGAP4, DMXL2, DNAAF4, DNAJA1, DNAJA4, DNAJB1, DNAJB4, DNAJC13, DNAJC2, DNAJC7, DNPEP, DOCK4, DOCK7, DONSON, DRAM1, DRG1, DTWD1, DTX3L, DYNC1H1, DYNLT1, DYNLT3, DYRK3, DYSF, E2F6, ECPAS, EDRF1, EEF1E1, EIF2A, EIF2AK2, EIF2B3, EIF4E2, EIF4G1, EIF4G2, EIF4G3, EIF4H, EIF5AL1, ELK4, ELL3, EMC3, EMC6, EMG1, EMILIN2, EMP1, ENAH, ENDOD1, ENTPD1, EP300, EPG5, EPRS1, EPS15, EPSTI1, ERAP1, ERAP2, ERCC8, ERGIC2, ERLEC1, ERP29, ERP44, ERVW-1, ESD, ETNK1, ETS2, EVI5, EXOSC4, EXOSC8, EZR, F2R, F5, FAH, FAHD2A, FAM114A2, FAM199X, FAM217B, FAM32A, FAM8A1, FAS, FASTKD2, FBXO22, FBXO28, FBXO7, FCF1, FCGR3A, FCHO2, FCHSD1, FCHSD2, FCN1, FDXACB1, FGD4, FH, FHL1, FKBP14, FKBP5, FMR1, FNBP4, FNDC3A, FNIP1, FOS, FOSL2, FOXN2, FOXS1, FTSJ3, FUBP1, FUCA2, FUNDC1, FXR1, FYB1, FZD4, GADD45B, GADD45GIP1, GAK, GALK1, GARRE1, GARS1, GATAD1, GBP1, GBP2, GBP5, GBP6, GCH1, GCLC, GCLM, GEMIN4, GFUS, GGPS1, GIMAP4, GK5, GLOD4, GM2A, GNB2, GNB4, GNL3, GOLGA7, GOLPH3, GOSR1, GPBP1, GPBP1L1, GPR88, GRAMD1C, GRB2, GRINA, GRIPAP1, GRPEL1, GSAP, GSPT1, GSTO1, GTF2A2, GTF2E1, GTF2H1, GTF2H2, GTF2H3, GZMA, GZMB, H1-3, H2AC12, H2AC13, H2BC21, H2BC5, HACD2, HACD3, HAVCR2, HAX1, HBM, HBS1L, HDLBP, HELLS, HEPACAM2, HERC5, HERC6, HIPK2, HLA-DQA1, HNRNPA2B1, HNRNPA3, HNRNPC, HNRNPF, HNRNPH1, HNRNPH3, HNRNPL, HNRNPM, HNRNPR, HNRNPU, HOMEZ, HSBP1, HSDL2, HSP90AB1, HSP90B1, HSPA4, HSPA5, HSPA9, HSPB1, HSPD1, HSPE1, HSPH1, HUWE1, HYOU1, HYPK, IDH3A, IDO1, IFI30, IFI35, IFI44, IFI44L, IFI6, IFIH1, IFIT1, IFIT2, IFIT3, IFIT5, IFITM1, IFRD1, IGSF6, IL15RA, IL18R1, IL18RAP, IL1R2, IL1RAP, IL2RG, IL4R, IL7R, INHBA, IRAG1, IRAK4, IRF1, IRF2, IRF3, IRF7, IRF9, ISG15, ISG20, ISG20L2, ITGA1, ITPRID2, ITSN1, JAK2, JMJD4, JMJD6, JUN, KAT2A, KCNK1, KCTD1, KDM1B, KDM2A, KDM5C, KDM6A, KIAA0232, KIAA0513, KIAA0825, KIF15, KIF4A, KLF10, KLHL3, KLHL8, KMT2D, KNOP1, KPNA2, KPNA4, KPNA6, KRR1, KRTCAP2, KTN1, KYNU, LAG3, LAMP2, LAMTOR2, LAP3, LARP7, LAYN, LCOR, LCP1, LCP2, LGALS1, LMNA, LMNB1, LONRF3, LPCAT2, LRIG2, LRRC69, LRRK2, LRRN3, LSAMP, LSM4, LTF, LTN1, LTV1, LY6G6D, LY96, LZIC, M6PR, MAFG, MAIP1, MAK16, MANF, MAP3K2, MAP3K7, MAPK14, MAPKAPK2, MAPKAPK5, MARCHF7, MAT2A, MAT2B, MBNL3, MBTD1, MCL1, MCM10, MCM2, MCM4, MCTP2, MCTS1, MCUR1, MDM4, MED13, MED21, MED6, MEF2A, MEIS1, METTL1, METTL15, METTL17, MFAP1, MFN1, MGAM, MGARP, MICA, MIEN1, MIER3, MITD1, MITF, MMADHC, MNS1, MON2, MORC3, MOV10, MPHOSPH10, MPI, MRC1, MRE11, MRGBP, MRI1, MRPL19, MRPL2, MRPL21, MRPL22, MRPL24, MRPL32, MRPL35, MRPS14, MRPS18C, MRPS22, MRPS23, MRPS24, MRPS30, MRPS31, MSL1, MSRB2, MT-ND2, MT1A, MTCH2, MTIF3, MTREX, MTSS1, MTX2, MVB12A, MVP, MX1, MX2, MXD1, MYC, MYCBP2, MYD88, MYNN, MYOF, MZT2A, N4BP1, NAA25, NAA50, NABP1, NACC2, NADK, NAF1, NAIP, NAMPT, NCAPG, NCAPH2, NCF1, NCOA4, NDEL1, NDUFA5, NDUFAF3, NDUFB1, NDUFB2, NDUFB6, NDUFS8, NDUFV2, NECTIN2, NEDD4L, NEK9, NETO2, NEXN, NF1, NFAT5, NFE2L2, NFKB1, NFKB2, NFKBIA, NFKBIZ, NGRN, NIFK, NIN, NKAP, NLRP3, NME1-NME2, NMI, NMNAT1, NMT1, NOAZFP, NOC2L, NOD1, NOL8, NOL9, NOLC1, NOP14, NOP58, NPAT, NPM1, NSA2, NSDHL, NSL1, NUB1, NUBP1, NUCLEOLIN, NUDT21, NUDT8, NUFIP2, NUMB, NUP133, NUP153, NUP160, NUP35, NUP85, NUPR1, OAS1, OAS2, OCIAD1, OGFRL1, OLA1, OLR1, OPA1, OSGEPL1, OST4, OTUD4, P2RX4, P2RY13, PAAF1, PAFAH1B1, PAK1IP1, PAPOLA, PARK7, PARM1, PARP14, PARP8, PARP9, PBK, PCGF1, PCNA, PCNX4, PDCD1LG2, PDE12, PDE3B, PDE4B, PDE5A, PDIA3, PDK4, PDXK, PECAM1, PET100, PEX3, PGAM5, PGK1, PGLYRP1, PHACTR1, PHAX, PHF11, PHF14, PHF19, PHF21A, PHF6, PHPT1, PIAS1, PIERCE2, PIK3AP1, PIK3CG, PIN1, PITPNB, PKM, PLA2G4A, PLAC8, PLEK, PLIN2, PLOD3, PLSCR1, PMEPA1, PMPCA, PNPT1, POLDIP2, POLE3, POLR1C, POLR1D, POLR1G, POLR1H, POLR2E, PPAN, PPID, PPIE, PPM1H, PPP1R15A, PPP1R15B, PPP1R2B, PPP2CB, PPP2R2A, PPP3CA, PPP4C, PPP4R2, PRDM1, PRDX5, PREP, PRKAG1, PRPF19, PRPF3, PRPF4, PRPSAP1, PRR13, PSEN1, PSG6, PSMA3, PSMA4, PSMA5, PSMA6, PSMA7, PSMB10, PSMB2, PSMB3, PSMB5, PSMB8, PSMB9, PSMD10, PSMD11, PSMD12, PSMD14, PSMD2, PSME1, PSME2, PSMF1, PSTPIP2, PTGES3, PTGS2, PTK2B, PTPN1, PTPN2, PTX3, PWP1, PWWP2B, PXK, PYHIN1, QKI, QRSL1, QSER1, RAB10, RAB12, RAB18, RAB1A, RAB21, RAB33A, RAB3IP, RAB8A, RAB8B, RABGEF1, RAD23B, RALGPS2, RANBP1, RAP1B, RAP2C, RARS1, RASA2, RASGEF1B, RASGRF1, RASSF4, RB1, RBBP4, RBBP7, RBBP8, RBKS, RBM10, RBM17, RBM18, RBM43, RBM45, RBM5, RBM8A, RC3H1, REL, REPS2, RETN, REX1BD, REXO2, RHBDD1, RHOA, RIC1, RICTOR, RIGI, RIOK3, RLIG1, RMC1, RNASEH2B, RNASEL, RNF13, RNF19B, RNF213, RNF24, RNF8, RNPC3, RPAP2, RPAP3, RPF1, RPF2, RPIA, RPL26L1, RPP30, RPP38, RPS15A, RPS27, RRBP1, RRM2, RRN3, RSAD2, RSL1D1, RSL24D1, RSPRY1, RTN4, RTP4, RTRAF, RUSC1, RYBP, S100A12, S100A8, S100A9, SAFB, SAMD9, SAMHD1, SAMSN1, SANBR, SAP30, SARS1, SAT1, SAXO6, SBDS, SCLT1, SCPEP1, SCYL2, SDE2, SDF2, SDHB, SEC11C, SEC31A, SEC61G, SELENOI, SELENOS, SENP1, SEPHS2, SERF2, SERPINB3, SERPINI1, SERTAD1, SETX, SF3B4, SFPQ, SGK1, SH3GLB1, SHFL, SHISA5, SHMT2, SIRPA, SKA3, SKAP2, SKIC3, SKIL, SKP1, SLA, SLAIN2, SLC11A1, SLC15A3, SLC16A1, SLC17A9, SLC18A1, SLC25A17, SLC25A20, SLC25A26, SLC26A8, SLC28A3, SLC30A5, SLC35B1, SLC35F5, SLC38A4, SLC39A12, SLC39A3, SLC46A3, SLC4A1AP, SLC8A1, SLFN11, SLFN12, SLFN14, SLMAP, SMARCA5, SMCR8, SMG1, SMYD3, SNAP23, SNRNP27, SNRPB2, SNRPC, SNRPD2, SNRPD3, SNRPG, SNX16, SNX3, SNX6, SON, SOS1, SP100, SP110, SP140, SPAG9, SPART, SPATS2L, SPC24, SPCS2, SPIRE1, SPTAN1, SPTLC1, SRA1, SRCAP, SRI, SRP19, SRP54, SRP72, SRRM2, SRSF7, SSB, SSBP1, SSR3, ST13, STAM2, STAT3, STAT4, STAU1, STEAP4, STEEP1, STIL, STIP1, STK3, STOML2, STRADB, STX11, STX17, STX8, STXBP2, SUCO, SUDS3, SVIL, SYNPO2, TAF1A, TAF4B, TANK, TAOK1, TAP1, TAPBP, TAPBPL, TAPT1, TARDBP, TARS1, TASL, TBC1D15, TBC1D2B, TBCK, TBL3, TCF7L2, TCN1, TCP1, TDP2, TDRD7, TENT4A, TENT5A, TET2, TEX2, TFB2M, TFDP2, TFEC, TGFB2, THG1L, THNSL1, TIAL1, TIFA, TIMM17B, TIMP1, TIPARP, TIPRL, TLK2, TLR2, TLR3, TLR4, TMA16, TMBIM1, TMBIM6, TMCO1, TMED1, TMED5, TMEM126A, TMEM131, TMEM144, TMEM258, TMEM50A, TMEM59, TMEM65, TMEM69, TMEM97, TMF1, TMOD3, TMTC4, TNFAIP3, TNFSF10, TNFSF13B, TNIP1, TNPO1, TOP1, TOPORS, TOR1AIP1, TOR1AIP2, TPM3, TPM4, TPX2, TRA2B, TRAFD1, TRANK1, TRAPPC1, TRAPPC6B, TREX1, TRIM23, TRIM25, TRIM26, TRIM34, TRIM37, TRIM38, TRIM5, TRIM59, TRIP11, TRIP13, TRMT1L, TRMT6, TRNT1, TRPC1, TSLIG3A, TSPAN17, TSPAN6, TTC4, TTK, TTN, TUBA1B, TUT7, TXNIP, TXNL1, TYW3, U2AF1, U2SURP, UBA1, UBA5, UBA52, UBA7, UBALD2, UBB, UBC, UBD, UBE2B, UBE2D1, UBE2H, UBE2J1, UBE4A, UBR1, UBR3, UCHL3, UCHL5, UFM1, UGCG, UHRF1, UNC50, UPF2, UQCRB, UROD, USO1, USP14, USP25, USP3, USP34, USP47, USP48, USP5, UTP20, UTP3, VAPA, VASP, VAV3, VBP1, VCPIP1, VDAC1, VEGFA, VMP1, VPS13B, VPS29, VPS4B, WAC, WAPL, WARS1, WASF2, WASHC4, WDCP, WDFY3, WDR12, WDR18, WDR26, WDR33, WDR36, WDR48, WDR75, WHAMM, WIPF1, WLS, WTAP, WWTR1, XAF1, XIAP, XPO1, XPOT, XRCC2, XRN2, XTBD1, YAE1, YBX1, YWHAG, YWHAQ, ZBTB20, ZC3H12C, ZC3H7A, ZC3HAV1, ZCCHC2, ZDHHC13, ZDHHC17, ZFC3H1, ZFP36, ZFYVE16, ZNF277, ZNF638, ZNF639, ZNF689, ZNF706, ZNFX1, ZNG1E, ZNHIT1, ZNHIT3, ZRSR2, ZSCAN21, ZWILCH
